Source: Rummagene, which extracts columns of genes from supplementary tables. Genes are given as human symbols even where the study used another organism, and not in the table's order.

Genes (7): LCN2, IFNB1, NLRP3, BCL2L1, NFKBIA, BAX, TNF
Column: ijmsv22p2208.nxml-Table_4-Gene_Name

Paper: PMC12035828
